Paper: PMC3097176
Source: Rummagene, which extracts columns of genes from supplementary tables. Genes are given as human symbols even where the study used another organism, and not in the table's order.

Column: pone.0018640.s006.xls-PROSTATE-Unnamed_3
Caption: 5%, Table S2, and 154 and 165 for PU and PD, respectively, (FDR 10%, **Table S3**)  Complete list of differentially expressed prostate genes between tumor and normal stroma (FDR = 0.10). (XLS)  Click here for additional data file
Genes (96): AGR2, ALMS1, ANAPC16, AP2A1, ASPN, ATF7IP, ATP8B1, BMPR1B, C1orf116, CCDC152, CLDN3, CLIC5, CMBL, CTHRC1, DBI, DDX59, DLGAP4, DUSP6, EHF, ERG, ESR1, FJX1, FOLH1, FXYD3, GOLM1, GREB1, GREM2, GRIA1, GTSE1, H1-2, HAUS2, HOXA9, HOXB13, HOXB3, HOXC6, HPN, IER5L, KLK2, KLK3, LIMA1, MAL2, MAP2K7, MECOM, MEIOC, MGAT4A, MLPH, MZT2B, NDUFS8, NKX3-1, NNMT, NR2F2, NUAK1, OR51E2, PCDH17, PCLAF, PDE1A, PDE4C, PDLIM5, PKP2, PLA1A, POLR1B, POSTN, PPP6R2, PRAC1, PRAC2, PRR11, QNG1, RBM47, RIOK3, RSPO3, RUNX1, SAMHD1, SATB1, SFRP1, SH3BP5, SLC22A3, SLC38A11, SMCO4, SPATS2L, SPON2, TARP, TBC1D4, TCF4, THBS2, THUMPD3, TM4SF1, TMEM204, TRPM8, TSPAN1, TSTD1, UACA, VAMP8, ZC3H7B, ZG16B, ZNF521, ZNF611

Column: pone.0018640.s006.xls-PROSTATE-Unnamed_10
Genes (119): ABTB2, ADCYAP1R1, ADGRD1, ADSS1, AHCYL2, AIFM2, ALPK3, ANGPTL2, ANKDD1A, ANKRD45, APBA2, ARHGAP28, BCO2, BMP5, BRD3OS, BTG2, C16orf89, CADPS, CCDC181, CCDC85A, CEP97, CES1, CFD, CHN1, CKM, CLGN, CLXN, CNTN3, COLGALT2, CPPED1, CYP11A1, DKK1, DLD, DPT, EMP2, ENTPD3, FABP7, FADS1, FBXO16, FBXO2, FBXO8, FOXQ1, FXYD6, GARNL3, GPM6A, GSE1, GSTM3, HAPLN1, HMGCLL1, HOXD11, HOXD13, HSD11B1, IL17D, INTS2, KCNK3, KCTD14, L3MBTL4, LIMCH1, MBD5, MCF2, ME1, MSX2, MYLK, NDNF, NELL2, NTRK3, OCA2, PABIR1, PDE1C, PENK, PEX14, PGF, PHACTR2, PLAC9, PPARG, PPL, PPP1R3E, PRKCB, PSMG1, PTGDS, PTGFR, PTGS1, RAB40A, RAB9B, RBP1, RBP4, RGS22, RSPH9, RYR2, SBSPON, SEMA3E, SGCD, SHANK2, SLC39A11, SLC47A1, SMAD6, SMOC1, SPECC1, SPON1, SSX2IP, ST8SIA1, STAC, STXBP5L, TGFB3, THSD7A, TJP2, TMEM108, TMEM200C, TMEM231, TOR1AIP1, TSLP, TUSC3, UNC5C, UQCC2, VSTM4, WDR17, ZC4H2, ZNF536, ZNF804A

Column: pone.0018640.s005.xls-BREAST-Unnamed_3
Caption: contained 181 and 462 statistically relevant probes for BU and BD, respectively, (FDR 5%, **Table S2**)  Complete list of differentially expressed breast genes between tumor and normal stroma (FDR = 0.05). (XLS)  Click here for additional data file
Genes (146): ACOT7, ACTN1, ADAMTS14, AKIP1, AKTIP, ALDOA, AP2S1, ARSA, ARSI, ATP6V0B, BACC1, BAX, BOK, C1QTNF6, CADM1, CALM3, CAPZB, CARD11, CCDC167, CDC42EP3, CDH11, CDKN2A, CDKN2B, CEMIP, CERCAM, CHST11, CILP2, CLEC7A, CLTB, COL10A1, COL11A1, COMP, COPZ1, COQ4, CRIPT, CTDSPL, CXCL10, CYBB, DACT3, DOK5, DPP3, EDIL3, EMC10, ENC1, EPSTI1, F2RL1, FBXO32, FCGBP, FCGR1A, FGD6, FIBP, FICD, FN1, FZD1, GAL3ST4, GALNT10, GAPDH, GJB2, GLIPR2, GLRX, GPC1, GPX7, GRN, GXYLT2, HM13, INF2, INHBA, JPT1, KIAA1217, KIAA1549L, KIF26B, LAMP2, LEF1, LEPROTL1, LOXL1, LPAR5, LRFN3, LRRC15, LY86, MACROH2A2, MFAP2, MICAL2, MIF, MMP11, MNDA, MRPS18C, MYCBP, MYO1D, NDUFA11, NLRP2, NRBP1, NRG1, NUDT21, P4HA3, PARVA, PCDH7, PFN1, PHPT1, PKM, PLA2G15, PLEK2, PLPP4, PPAT, PPIF, PPP1R13L, PPP1R3E, R3HCC1, RAB31, RABAC1, RNF181, RUNX1, RUNX2, S100A11, SDC1, SH3BGRL, SLC16A10, SLC1A4, SMCO4, SMPD1, SP6, SPATS2L, SPOCD1, SSR3, STAT1, SUGCT, SULF1, SYNDIG1, TAF10, TBC1D2, TIAM2, TICAM2, TIMP3, TMEM132A, TMEM160, TMEM268, TMEM52B, TPM1, TRAFD1, TYMP, UNC5B, VDR, VOPP1, YIF1A, YIF1B, ZNF668, ZNRD2

Column: pone.0018640.s005.xls-BREAST-Unnamed_10
Genes (287): A2M, ABCA6, ABCA8, ABCA9, ABLIM1, ABLIM3, ACACB, ACCS, ACKR1, ADAM33, ADAMTS1, ADAMTS3, ADAMTS9, ADCY4, ADD3, ADGRD1, ADGRF5, ADH1B, AGAP4, AHCTF1, AHI1, AIF1L, AKAP12, AKR1C1, AKR1C2, AMY1A, ANK2, ANKRD20A1, ANKRD29, ANKRD36B, ANKS1A, AOC3, AQP1, ARAP3, ARHGAP29, ARHGAP6, ARHGEF15, BCHE, BCO2, BEND7, BMP2, C16orf89, C17orf58, C1orf115, C6orf141, CAND1, CARD10, CAV1, CAVIN2, CCDC178, CCL14, CCM2L, CCNL1, CD209, CD300LG, CD34, CD36, CD93, CDKN1C, CDON, CELF2, CFAP69, CHRDL1, CLDN5, CLEC1A, CLEC3B, CLIC2, CNKSR3, CNTNAP3, CNTNAP3B, COL6A6, COLGALT2, CREB5, CTSC, CYP27C1, CYTL1, DACH1, DCLK1, DENND2A, DIPK2B, DLC1, DOCK9, DST, DUSP6, EBF1, EBF3, ECSCR, EDN1, EDNRB, EFNA5, EGFR, EGR1, EIF1, ELOVL7, EMCN, EMP1, ENOSF1, ENPP2, ENPP3, ENTREP1, EPC2, ETS2, EXOC6, F8, FABP4, FAM13C, FAM162B, FBXO31, FLT4, FMO2, FOSB, FUBP1, GFOD1, GNAS, GNG11, GPC3, GPIHBP1, GPM6A, GPR146, GRB10, GRIA3, GRK5, GSN, HDAC4, HLF, HOXD4, HOXD8, IGSF10, IL17RD, IL33, IPO11, ITGA6, ITGA7, ITGA9, ITIH5, JAK1, JAM2, JUN, KANK3, KCNB1, KCNT2, KLF11, KLF2, KLF4, KLHL14, KLHL23, KLKB1, LAMA3, LDB2, LEPR, LHX6, LIFR, LIMA1, LONP2, LONRF2, LRCH3, LRFN5, LRRFIP1, LRRN4CL, LTBP4, LYVE1, MAGI1, MANSC1, MATN2, MBNL2, MEOX2, MET, MGLL, MMRN2, MRC1, MTUS1, MYC, MYCT1, MYLIP, NAALAD2, NDRG2, NFIA, NFIB, NKTR, NOVA1, NPR1, NR2F2, NR4A1, NRN1, OLFM1, OSR1, PALMD, PCDH9, PDE1A, PDE9A, PDK4, PEAR1, PECAM1, PER1, PGAP1, PGM5, PIAS1, PKD1L2, PKN2, PKP4, PLAGL1, PLCB4, PLP1, PLPPR4, PNISR, POU6F1, PPL, PRRT2, PSMD6, PTGFR, RALGAPA2, RAPH1, RASD1, RBBP6, RBM25, RELN, RERGL, REV1, REV3L, RHOJ, RIMKLB, ROBO4, RUFY2, RUFY3, RUNDC3B, RUNX1T1, S1PR1, SASH1, SCARA5, SCN3A, SEMA3G, SEMA6A, SFPQ, SH3BP5, SHE, SIK2, SLC25A25, SLC27A3, SLC7A2, SMAD1, SNRK, SOCS2, SOCS3, SOX17, SOX7, SPRY1, SPTBN1, SRPX, STEAP4, STOX2, SUN1, SVEP1, SYNE3, SYNM, TACC1, TACC2, TAL1, TEK, TFF3, TFPI, TGFBR3, THBD, THSD7A, TMEM132C, TMEM245, TMEM260, TMEM273, TMOD1, TMT1A, TMTC1, TNXB, TPPP3, TRIM9, TRIO, TRPM6, TSHZ2, TSPAN7, TTC14, TTC28, UBE2I, USP32, USP34, VEGFD, WWP1, YBX3, ZBTB16, ZFP36
